Paper: PMC7974894
Source: Rummagene, which extracts columns of genes from supplementary tables. Genes are given as human symbols even where the study used another organism, and not in the table's order.

Column: jcav12p2230s1.xlsx-Table_S2-Table_S2_Differentially_expressed_RBPs_in_Oral_Tongue_Carcinoma
Caption: Supplementary table S1  Click here for additional data file
Genes (960): PDZD8 SLPI RPL29 ANG PTPRK H2BC13 DLD NCEH1 CAV1 CIDEC RALGPS2 LUM XPO4 RCN1 TAF1A TCOF1 IDH2 CDK4 LRRFIP2 CCNB1 SMR3B ITPR3 WDHD1 MRPS25 IGF2R GNE MEX3D OAS2 MAPRE1 STXBP1 ICAM1 MYH14 STAU2 ADAM10 RCC2 GDA ZNF808 MAP7D3 MRPS27 U2SURP LASP1 MEX3B DCAF4 ZNF624 DTX3L PYCARD CPNE1 RPL21 S100A8 ALDH6A1 GOLGA4 MAPK3 PRAF2 SMAD7 ALDH7A1 NDUFV3 ATP1B1 PRC1 TAGLN2 CRYAB SMC4 FKBP10 RPS13 H2AC11 LMNB2 TTC14 OCLN RSPO1 EIF2B4 RBM24 TYMS ABCB1 TECR MCM6 ITPK1 CLU RAVER2 GPC6 SH3BGR ITGA3 COL14A1 RPS9 APC DCAF13 GLS ACADM POLR1G TPD52L2 CCNL2 POLR2K CBX8 MARCKSL1 CA2 PDIA6 COTL1 DNAJA4 DECR1 ENO3 PGD PDLIM5 RAD51AP1 MDK CCDC6 PSMA7 STRBP ACO2 ATP2C1 ACAT1 DNMT1 DUSP3 GTF2E1 SLC26A2 MICAL3 PTDSS1 IBTK EAF1 PCCA MRPL13 IKBIP RIN2 DSG2 RAB11FIP1 PTRHD1 KIAA1143 SBSN SCAMP2 KLB RPN2 NUP155 SETMAR PCF11 XYLT1 CYP19A1 VRK1 RNASE2 RWDD1 ADAT1 DIAPH3 MARS2 IGF2BP1 NHP2 CENPL H1-5 NOVA2 TES ARHGEF1 SLC39A10 ZNF582 LEPR PDGFB INTS10 ZC3H6 MYLK4 TLL1 KIF2C SLC38A5 PPARG LDHA PARP12 NAGPA RLIG1 RBMXL1 TCEAL2 STOX2 DDOST GSR TOR1AIP1 KHDRBS3 OAS3 PACRG BRCA1 ELAVL2 MAPT CDC6 RPN1 CENPI OXNAD1 ATP2A2 PAIP2B PTTG1 TAP1 REPIN1 BRIX1 NDRG1 PREPL RPSA SLC25A11 ECHS1 MRPS31 CPEB3 MRPL34 RNASEH2A DALRD3 ITGA1 OXSR1 INF2 CSTB STIM1 TUBB GPC1 RPL14 TEP1 KIF20B ZNF707 ENO2 KIF11 CTSD PPARGC1A TIMM8B FDFT1 SKA1 ITGAV HSPA1B ZNF331 ARK2N GPRC5C KPNA2 FBXO31 PHGDH PPP1R3B PCSK9 CMSS1 PFN1 PDLIM7 FEN1 GADD45B SACM1L SEMA4C NUDT4 ZNF433 ADARB1 TGM3 RPL3L MTIF3 RPS28 SOX11 CDK1 PLS3 PTPRG PLEKHO1 CKAP4 WDR53 DZIP1L CLCN7 NDUFS1 HTRA4 PCDHGA9 ERN1 ZMYND12 IFI35 NYNRIN FADS2 LAMB1 PRSS23 RERG FRMD8 ZNF668 SLC39A14 SEMG1 SLC12A4 EPRS1 GEMIN2 EYA1 PCM1 GRAMD1C RPL8 HACL2 MCM2 FN1 PNPLA5 TTC31 PRKDC CPNE4 CPNE8 SLC7A2 FGF20 KIF14 EIF3L CD55 NANOS3 PSAP KPNA3 EXO1 SNRPN DBI ACTN1 NANOS1 TPD52L1 ZNFX1 YWHAH ACAA2 CDKN2A DUSP14 HSP90B1 CS TRIP10 DDX47 RNF17 SLC25A21 CAD PAK2 SAT2 AKAP1 ADISSP PAQR4 SERPINB6 LARP1B FKBP1A ENDOU NCAPG FCGBP TDRD6 EPHA8 LNX1 TOB1 CHDH SLC16A1 NARS1 PXN NSUN2 CST5 KHDC1L BAX CORO1C POU5F1 ARRB1 CAPN13 TFEC SERPINH1 ANXA5 YOD1 ITGA6 RPL32 CD68 TUBB3 DIS3L2 ITGB1 PRDX6 GBP7 NCAPD2 NUDT1 MLLT11 MCAM CUL3 HLA-B CLASP2 S100A14 RRM2 NCBP2 CSDE1 ZNF169 ATPAF1 PRMT8 GRN RPL22 TPCN1 PTK7 CDCA7 NUTF2 IQGAP3 DDX60L HENMT1 TST HK1 TRIO LGALS1 GGH ELL3 KIF1C RPL15 MAP4K4 DNASE2 EIF5A2 TTK ABCC2 ITPR2 TPX2 PTGES3L-AARSD1 ALOX15 CPAP IGF2BP3 HPRT1 SETD3 ZNF420 TPI1 CEP152 DDX60 THOC7 CRYBG3 CCDC60 NUSAP1 PGAP3 OPN3 H2AC14 IGSF3 DDX39A MAT1A HJURP AGRN FCRL3 SDC1 TNS1 HIBCH CENPF H1-3 SEC24D STEAP4 PSMD6 HSD17B13 SLC16A3 PCNA AHCYL2 ANXA1 MICA MGST3 EXOG CAPRIN2 CD109 SENP5 RFC3 PLXND1 ALDH3A2 MRPS9 DBF4 HKDC1 CCN6 GPX7 C2orf15 YKT6 GSTP1 ENO1 TRIM21 HINT3 CD44 HSPG2 PSMD2 FGF10 RACGAP1 MKNK2 IPO9 SPAG7 TYW5 NOVA1 MLLT6 PEBP1 ADCY3 BKGD ERH PDCD6IP KNTC1 MCM7 EFHD2 TDRD3 MAD2L1 RIGI ANXA11 TRAP1 OBI1 CASP14 DDX55 CD276 RPL34 SLC1A5 YWHAZ TRMT112 ARMC9 CAPN5 GFRA1 EAF2 SORL1 ATP2B1 PRIM1 PRR11 ACTN3 FH RIMS4 EIF4E3 GALNT2 FTL AFF1 GMPS ACAA1 RFTN1 SLC19A2 INPP4A KGD4 TMED8 PARP14 HEMK1 ALDH5A1 PSMC3IP OGN FSCN1 GIGYF2 SLC25A3 RNASE3 USP13 CPPED1 NOL3 AHDC1 SUCLA2 LENG9 APOBEC2 RPS25 DBR1 RPUSD4 AZGP1 KHDC1 SLC27A2 RPP14 FANCI PPEF1 FBXO17 RALYL APOBEC3G PFKM MMAA NPDC1 FBXO5 PLOD1 BAG3 FAM163A RPA3 SFXN3 MOGS BEND7 INTS8 ABTB1 SLC7A5 SFXN4 KIF23 SKA2 PPP1R3F H2BC18 HOPX GAS2 H1-6 MBNL3 PABPC1L EEF1B2 NEFL ABCC4 TTN RBM46 USB1 MYH10 EPM2AIP1 BLVRB MYO5A EPHB4 ZNF770 ROPN1B CAP1 EIF4B ACTA1 UBE2T RAB5A TJP1 PCNT DDX11 SFN DEPDC1B SLC2A4 CDR2L SLC20A1 APLP2 FASTKD3 PRDX2 CIRBP SKAP2 MAGEB2 KIF1B DENND2D VSIG8 HLTF EZH1 MAP2 HROB SLC7A6 ZNF354A RNASE4 TMX1 HMGN5 CALR PSRC1 RBMS3 CTSC RPL37A ARHGEF17 ZBP1 ITGA2 MSN POP1 TBXA2R AKAP7 ATP13A3 CDKN2AIP PEG10 ZNF106 ODF2 OAT ALG3 MCM4 PTPN12 PCDH20 CSPG4 CCDC12 RMND5B ABCD3 POLR2I ATP1B3 TOP2B DLAT DMGDH ENDOG GAPDHS POLE ST6GALNAC1 MKRN3 TLR8 THRA RAB10 TLR3 EIF4EBP2 SLC3A2 HELZ2 GAPDH RBM47 PDIA3 VDAC3 IFIT2 ADCY6 RETSAT MITF SLC44A1 FDXR MDH1 FNDC3B TRPT1 SORBS1 ADAD2 SORBS2 NPEPPS CTIF TMEM184B AURKB LMO2 MAP2K3 LPCAT1 HELB ACSL3 RDM1 LDHAL6B APOBEC3B LGALS3BP RBPMS PTRH1 EGFR MXRA7 PPP1R1B HADHA PLD6 HERC5 HADH ARPC1B NSUN7 GPR161 MCM3 MMP7 HSD17B4 MRPL33 PLK1 BST2 ARL6IP5 RRAS2 STT3B TRIP13 SLFN11 PLEKHB1 IGF2BP2 GOT2 SAE1 FAM111A CALD1 DZIP3 MCM5 CELSR1 PHLDB3 NDRG2 PJA2 TRIM71 SEC23A YBX3 UHRF1 IL6ST GNL3 DEK RECQL SRSF8 NASP CENPQ PTGR2 PCYOX1 ESRP2 PATL2 TUBG2 MFGE8 PRDX3 LAMC1 TOP3B PDE12 ELL2 SAMSN1 ATAD2 FAM111B SAP18 IFI30 ZC3H12D NEU4 ATL3 ADAMTS15 OAS1 ATP2B4 NBEA CKAP2 GPHN ABCD1 TINAGL1 ITGA5 HOXB6 HMGB3 BSG CRNN OASL SPCS1 QSOX2 SLC1A3 TPBG ERMP1 SNTB1 AAR2 LRBA KLK3 SECISBP2L ALKBH7 NCAPH FTH1 CENPN RPS23 TTYH1 CPEB4 ANK3 ACTB BOP1 CXXC5 RPL3 CBX3 RBFOX1 CA1 APEH PLIN4 CAT FBN1 H1-4 MYEF2 LDOC1 AGTRAP ACLY DDX25 TAF2 NMI MIIP LTA4H MMAB AFP PIP ZNF672 TOP2A RBM44 RSRC1 TUBA1B CDX1 GLG1 TMTC3 SRPK2 MDH2 LIMA1 RNF213 IGF1R RBM12B CELF2 MAGEE2 ASPM CLPTM1L RAD21 PSMB2 ADAM17 USO1 ETFA SIPA1L2 SNRPB HLA-A TXNL4A PTGFRN CD47 PPARGC1B NACA TSPYL1 POLR2H BAZ2B STK10 DRC9 PDCD4 FIS1 EIF3K H1-10 FLNA PAPSS2 NCF2 APP MAGI3 SYDE1 TCIRG1 ZHX1 MRPL46 ZNF133 MGST1 NMNAT1 DZIP1 MYH9 MFSD6 NNT UQCRC2 CDC45 IFIT1 DUS4L SLK EPB41L3 SUCLG1 TERT TNRC6C PGK1 FGF9 LANCL1 ADAR PDE1C WDR76 MDC1 BASP1 CYP2E1 CDK11A EIF2AK2 SELENBP1 LPO LMF2 PLEC IMPDH1 VDAC2 RNF144A LENG8 DNMT3B ELAPOR1 SPATS2 FHL1 CFL1 MKRN2 FANCD2 SCG3 VANGL1 LARP6 PCBD1 DHX58 AUH RANBP1 SMC2 CSRP1 NPHP4 RPS14 WARS1 EEF1A2 IFIH1 CCT6A ECE1 ANKLE2 MOV10L1 MKI67 RAB11A IFIT3 HSPA5 NPL IFI16 IFRD2 TXNL1 CRKL CALU IFIT5 DIS3L RANGRF MORC2 GOLIM4 SMAD9 COL3A1 CPSF1 PRKAR2A SLC12A5 CAST TFRC RNASE10 PSMA6 EPB41 IMPDH2 MAMDC2 SLC1A4 TSPYL5 RPL39L ZFP37 RBM20 MTHFD1L DNM1 RIMS1 APOBEC3H MAZ TGFBR1 DBN1 CHCHD10 ALDOA MBOAT7 RNF10 MAGOHB AURKA ENAH RBM19 CADM1 ASNS BUB3 DCP1A RBMS2 VDAC1 DVL3 CDCA2 SHMT1 DLX2 PPP2R2A DUSP9 DDX39B AKAP9 LMO7 NHERF1 CDH10 CCT5 CGN PSMB1 RUVBL1 GSTZ1 TRPM3 SCAPER ZFP36 SMYD1 PDIA4 PPIB

Column: jcav12p2230s1.xlsx-Table_S4-Table_S4_List_of_Hub_RBPs
Caption: Supplementary table S1  Click here for additional data file
Genes (125): DDOST PTK7 FASTKD3 CAST PSMD2 YKT6 MBNL3 RAB5A APP APEH STXBP1 CYP19A1 FBXO5 PDIA3 ZFP36 PPP2R2A CTSC COTL1 ALG3 TRIO FSCN1 MKNK2 PTPRK ANXA1 AGRN PPARG IKBIP ENO1 MFSD6 MICA ABCD3 RSRC1 ITGA3 OCLN DSG2 TUBA1B LGALS1 LNX1 NPEPPS CENPL TRIP10 MCAM PDIA4 CAV1 MAPK3 FNDC3B CD276 HIBCH EIF5A2 HENMT1 BAG3 FAM111A IMPDH2 VDAC2 CPSF1 TECR DIAPH3 TGFBR1 LRRFIP2 PEBP1 ACTN1 GMPS HSP90B1 CUL3 APLP2 MAP2K3 CAPN5 NACA PRR11 PDCD4 IGF2BP1 ENDOU DUSP9 PRDX2 ZNF668 ATP2C1 SHMT1 PDLIM7 HSPA1B TOB1 IGF2BP2 MOGS PAIP2B LIMA1 PXN ITGA6 ZC3H12D CSPG4 DBF4 FBXO17 SIPA1L2 SLC16A1 LTA4H HSPA5 PFKM NUP155 MYH14 HJURP ABCD1 ACAA1 CPPED1 CFL1 PDIA6 ECHS1 NHERF1 SKA2 DBI PGK1 ENO2 LASP1 SFXN3 IGF2BP3 RAB11FIP1 STK10 LEPR ITGA5 PRSS23 YWHAH ANXA5 ITGB1 PGD IPO9 SERPINH1 TXNL1 CCDC6

Column: jcav12p2230s1.xlsx-Table_S5-Table_S5_Prognosis-associated_hub_RBPs_identified_by_multivariate_Cox_regression_analysis
Caption: Supplementary table S1  Click here for additional data file
Genes (6): LEPR SLC20A1 PGK1 PFKM ZC3H12D CYP19A1
